Source: Rummagene, which extracts columns of genes from supplementary tables. Genes are given as human symbols even where the study used another organism, and not in the table's order.

Genes (764): A1BG A2M AARS1 ABHD14B ABI1 ACAT2 ACP1 ACP3 ACTA1 ACTB ACTBL2 ACTG1 ACTN4 ACTR1A ACTR2 ACTR3 ADGRG6 ADGRV1 ADH1C ADH5 ADH7 ADIRF ADK ADRM1 ADSS2 AGA AGR2 AGT AHCY AHCYL2 AHNAK AHSG AK1 AKR1A1 AKR1C1 AKR7A2 ALAD ALDH1A1 ALDH1A3 ALDH3A1 ALDH7A1 ALDH9A1 ALDOA ALDOC ALPL AMBP AMY1A ANG ANGPT1 ANGPTL1 ANPEP ANXA1 ANXA11 ANXA2 ANXA3 ANXA4 ANXA5 ANXA6 ANXA7 AP2A1 APEH APOA1 APOA2 APOA4 APOB APOC1 APOC3 APOD APOE APOH APRT ARF1 ARF4 ARF6 ARFIP1 ARHGAP1 ARHGDIA ARHGDIB ARL3 ARPC1A ARPC1B ARPC2 ARPC3 ARPC4 ARPC5 ARPC5L ARSA ASAH1 ASS1 ATF6B ATIC ATOX1 ATP5F1A ATP6AP1 ATP6AP2 ATP6V1A ATP6V1B2 ATP6V1E1 ATP6V1G2 ATRN AZGP1 B2M B3GAT3 B3GNT3 B4GALT5 B4GAT1 BACH2 BCAS1 BDH2 BFSP1 BKGD BLVRA BLVRB BTD C1QC C1R C1RL C1orf116 C1orf56 C2 C3 C4B C5 C9 CALM1 CALML3 CALML5 CALR CALU CANT1 CAP1 CAPG CAPN1 CAPN2 CAPNS1 CAPS CAPZA1 CAPZA2 CAPZB CASP14 CAST CAT CBR1 CBR3 CCDC6 CCDC73 CCDC97 CCL28 CCT2 CCT3 CCT4 CCT5 CCT6A CCT8 CD14 CD44 CD55 CD59 CD9 CDC42 CDC5L CDH1 CDV3 CEACAM1 CFB CFD CFH CFL1 CHI3L2 CHID1 CLEC3B CLIC1 CLINT1 CLN5 CLSTN1 CLU CMPK1 CNDP2 COCH COL6A1 COL9A3 COMT CORO1B CP CPPED1 CPQ CRABP2 CRIP1 CRIP2 CRISP3 CROCC CRTAC1 CRYAB CRYZ CSRP1 CST1 CST2 CST3 CST4 CST5 CSTA CSTB CTBS CTSB CTSC CTSD CTSF CTSG CTSH CTSL CTSS CTSZ CTTN CUTA CXCL10 CXCL17 CZIB DAG1 DBI DBNL DCD DCTN2 DCXR DDAH1 DDAH2 DDT DDX1 DEFA3 DERA DKK4 DMBT1 DNAJC3 DNASE2 DNER DNPEP DPP3 DPP7 DPYSL3 DSC1 DSC2 DSG1 DSP DSTN DUSP23 DYNLL2 DYNLRB1 EDN3 EEF1D EEF2 EFEMP1 EFHD2 EIF1 EIF4A1 EIF4A2 EIF4E EIF4H EIF5 EIF5A EIF6 ELN EML2 ENO1 EPB41L1 EPCAM EPS8L2 ERAP1 ERO1A ERP29 ERP44 ESD EVPL EZR F11R F12 F2 F5 FABP5 FAM20A FAM3B FAM3D FBP1 FBP2 FDCSP FGA FGB FGG FKBP1A FLNB FMOD FN1 FOLH1 FOLR1 FUCA1 FURIN FUT6 G6PD GALM GALNT3 GALNT4 GALNT5 GALNT6 GALNT7 GANAB GAPDH GART GAS6 GC GCHFR GCNT3 GDI1 GDI2 GFPT1 GFUS GGT6 GLG1 GLO1 GLOD4 GLRX GLUL GM2A GMDS GMPPA GMPPB GMPR2 GNB1 GNPDA1 GNPTG GOLM1 GOT1 GPD1L GPI GPX1 GPX2 GPX3 GRHPR GRN GSN GSR GSS GSTO1 GSTP1 GSTT1 GSTZ1 GUK1 H1-2 H2AC14 H2BC13 H3-5 H4C1 HDGF HEBP2 HEXA HEXB HGS HINT1 HMGB1 HNRNPA2B1 HNRNPD HP HPX HRG HSP90AA1 HSP90AB1 HSP90B1 HSPA13 HSPA4 HSPA5 HSPA8 HSPB1 HSPG2 HTRA1 HYOU1 IDH1 IDUA IGF1 IGFBP2 IGFBP3 IGFBP6 IGFBP7 IGLL1 IGLL5 IL19 IL1RN IMPA1 IQGAP1 ISOC1 ITGBL1 ITIH4 ITPA JCHAIN JUP KARS1 KIAA0319L KLKB1 KNG1 KPRP KRT18 LACRT LAP3 LASP1 LCN1 LCN2 LCP1 LDHA LDHB LFNG LGALS3 LGALS3BP LGMN LMAN1 LMAN2 LMNA LMO7 LPO LRG1 LSR LTA4H LTBP1 LTF LXN LYPD2 LYPLA1 LYZ MAN2B2 MANBA MANSC1 MAPK1 MAPK3 MAPRE1 MB MDH1 MDH2 MDK MELTF MFGE8 MGAT1 MGP MIA MIF MINPP1 MMP16 MMP7 MPO MSLN MSN MTAP MTHFD1 MTPN MUC1 MUC16 MUCL1 MVK MYH14 MYH9 MYL1 MYL12A MYL6 MYO3A NACA NAGA NAGK NAGLU NAMPT NAPA NAPRT NARS1 NCCRP1 NDRG2 NEU1 NHERF1 NIBAN2 NIT2 NME1 NME2 NME3 NPC2 NPEPPS NQO1 NSF NSFL1C NT5C NUCB1 NUCB2 NUDT5 NUTF2 OAF OLA1 OPRPN ORM1 ORM2 OS9 OTUB1 P4HB PABPC1 PAFAH1B2 PAICS PAK2 PAM PARK7 PCBD1 PCBP1 PCBP2 PCMT1 PDCD10 PDCD6IP PDGFC PDIA3 PDIA4 PDIA6 PDLIM1 PDLIM5 PDXK PEBP1 PEBP4 PEPD PFDN1 PFDN2 PFDN6 PFKL PFN1 PFN2 PGAM1 PGD PGK1 PGLS PGM1 PGM2 PGM3 PHGDH PHYHD1 PI3 PIGR PIP PITPNA PITPNB PKM PLA2G2A PLG PLIN3 PLOD1 PLS3 PLTP PODXL PON3 PPA1 PPIA PPIB PPIC PPL PPM1L PPP1CB PPP1R7 PPP2CA PPT1 PRDX1 PRDX2 PRDX4 PRDX5 PRDX6 PREP PRKAR2A PRKCSH PROM1 PRR27 PRR4 PRSS22 PRSS23 PRSS8 PRTN3 PSAP PSAT1 PSCA PSMA1 PSMA3 PSMA4 PSMA5 PSMA7 PSMB1 PSMB2 PSMB4 PSMB8 PSMD11 PSMD4 PSMD9 PSME1 PSME2 PTBP1 PTGR1 PTN PTPRF PTPRS PTRHD1 PYCARD PYGB PYGL QDPR QPCT QSOX1 RAB10 RAB11A RAB2A RAB6B RAC1 RAD23B RAN RAP1A RARRES1 RBP4 RCN1 RHOA RNASE4 RNASET2 RNH1 RNPEP RPL30 RPS12 RPS14 RPS6KA3 RRBP1 S100A10 S100A11 S100A16 S100A4 S100A6 S100A7 S100A8 S100A9 S100P SAA1 SBSN SCEL SCGB1D1 SCGB1D2 SCGB2A1 SCIN SCLT1 SCP2 SCRG1 SCRN2 SDCBP SDF4 SEC31A SELENBP1 SELENOP SERPINA1 SERPINA3 SERPINB1 SERPINB2 SERPINB3 SERPINB5 SERPINB6 SERPINC1 SERPINF1 SERPING1 SERPINI1 SFN SFRP1 SH3BGRL SH3BGRL3 SH3GLB2 SHMT1 SIL1 SLC38A10 SLIT3 SLK SLPI SMPD1 SMR3A SMR3B SNCG SND1 SNF8 SNX2 SOD1 SOD3 SORD SORL1 SORT1 SPARCL1 SPRR1B SPRR3 SPTAN1 ST3GAL1 STARD10 STAT1 STAU1 STIP1 STK26 STXBP5 SUMF2 SUMO4 TACSTD2 TAGLN2 TALDO1 TATDN1 TAX1BP3 TBCA TCN1 TCP1 TF TGFBI TGM2 THBS1 TIMP1 TIMP2 TKFC TKT TMEM132A TMSB10 TMSB4X TNFSF13 TOM1 TP53I3 TPD52 TPD52L2 TPI1 TPM3 TPM4 TPP1 TPPP3 TPT1 TRIM23 TSTD1 TTR TUBA1A TUBA1B TUBB TUBB4B TUFM TWF1 TWF2 TXN TXNDC17 TXNL1 TYMP UBA1 UBA52 UBE2K UBE2L3 UBE2N UGP2 USP14 USP5 VAT1 VCL VCP VIM VPS13C VPS36 VPS4B VTN VWA1 VWA5A WARS1 WDR1 WFDC2 WHAMM XPNPEP1 YWHAB YWHAE YWHAQ YWHAZ ZG16B ZNF185
Column: 41598_2017_13817_MOESM2_ESM.xls-Supplementary_Table_S1-Unnamed_5
Caption: proteins mapped to 1671 genes were identified in TF and LF samples (Supplementary Table **S1**)  Supplementary Table S1

Genes (1620): A1BG A2M A2ML1 AARS1 ABCC2 ABCE1 ABHD14B ABHD8 ABI1 ACAT2 ACO1 ACP1 ACP3 ACP7 ACSL1 ACTA1 ACTB ACTBL2 ACTG1 ACTN1 ACTN4 ACTR1A ACTR1B ACTR2 ACTR3 ADAM10 ADAM15 ADAM9 ADGRG1 ADGRG6 ADGRV1 ADH1A ADH1B ADH1C ADH5 ADH7 ADIRF ADK ADM2 ADPRS ADRM1 ADSL ADSS2 AFM AGA AGR2 AGRN AGT AHCY AHCYL1 AHCYL2 AHNAK AHSG AIMP1 AIP AK1 AK2 AK3 AKAP6 AKR1A1 AKR1B1 AKR1C1 AKR1C2 AKR1D1 AKR7A2 ALAD ALDH16A1 ALDH1A1 ALDH1A3 ALDH1L1 ALDH2 ALDH3A1 ALDH4A1 ALDH7A1 ALDH9A1 ALDOA ALDOC ALOX12B ALPL AMBP AMY1A ANG ANGPT1 ANGPTL1 ANKRD16 ANO1 ANP32A ANPEP ANXA1 ANXA11 ANXA2 ANXA3 ANXA4 ANXA5 ANXA6 ANXA7 ANXA8L1 ANXA9 AP1B1 AP1M2 AP2A1 AP2A2 AP2B1 APCDD1L APCS APEH APEX1 APIP APOA1 APOA2 APOA4 APOB APOBEC3A APOC1 APOC2 APOC3 APOD APOE APOF APOH APOL1 APOM APPL2 APRT AQP5 ARCN1 ARF1 ARF4 ARF5 ARF6 ARFIP1 ARG1 ARHGAP1 ARHGDIA ARHGDIB ARL3 ARPC1A ARPC1B ARPC2 ARPC3 ARPC4 ARPC5 ARPC5L ARRB1 ARSA ART3 ASAH1 ASS1 ATF6B ATF7IP ATG3 ATIC ATOX1 ATP1A3 ATP1B1 ATP5F1A ATP5F1B ATP5PO ATP6AP1 ATP6AP2 ATP6V1A ATP6V1B2 ATP6V1D ATP6V1E1 ATP6V1F ATP6V1G2 ATP6V1H ATRN AZGP1 B2M B3GAT3 B3GNT3 B3GNT7 B4GALT1 B4GALT4 B4GALT5 B4GAT1 BACH2 BAG1 BAG3 BAG6 BAIAP2 BANF1 BAX BBOX1 BCAS1 BCHE BDH2 BFSP1 BKGD BLMH BLTP2 BLVRA BLVRB BMP3 BPNT1 BRAF BRAP BROX BTD C19orf33 C1GALT1C1 C1QA C1QB C1QC C1QTNF1 C1R C1RL C1S C1orf116 C1orf56 C2 C3 C4A C4B C4BPA C4BPB C4orf36 C5 C6 C7 C8A C8B C8G C9 CA13 CA2 CA6 CA8 CAB39 CAB39L CABLES1 CAD CADM4 CALM1 CALML3 CALML5 CALR CALU CAMP CAND1 CANT1 CAP1 CAPG CAPN1 CAPN13 CAPN2 CAPNS1 CAPS CAPZA1 CAPZA2 CAPZB CARHSP1 CASP14 CASP3 CAST CAT CBR1 CBR3 CCDC43 CCDC6 CCDC73 CCDC97 CCL28 CCT2 CCT3 CCT4 CCT5 CCT6A CCT7 CCT8 CD14 CD44 CD55 CD59 CD5L CD81 CD9 CDC37 CDC42 CDC5L CDH1 CDK4 CDK5RAP2 CDSN CDV3 CEACAM1 CEACAM5 CEACAM7 CEP85L CFB CFD CFH CFHR1 CFHR2 CFHR4 CFI CFL1 CFP CHI3L1 CHI3L2 CHID1 CHKB CHL1 CHMP4B CHST14 CIC CKAP4 CKMT1A CLEC3B CLIC1 CLINT1 CLN5 CLSTN1 CLTB CLTC CLU CMPK1 CNBP CNDP1 CNDP2 CNN2 CNNM3 CNTLN COASY COCH COL18A1 COL6A1 COL6A2 COL9A3 COMMD9 COMP COMT COPA COPB1 COPB2 COPE COPG2 COPS2 COPS3 COPS4 COPS7A COPZ1 CORO1A CORO1B COX16 COX5B COX6B1 COX7A2 CP CPB2 CPD CPN1 CPN2 CPNE1 CPNE2 CPPED1 CPQ CRABP2 CRELD1 CRIM1 CRIP1 CRIP2 CRISP3 CRISPLD1 CRK CRNN CROCC CRP CRTAC1 CRYAB CRYL1 CRYM CRYZ CS CSF1R CSK CSRP1 CST1 CST2 CST3 CST4 CST5 CST6 CSTA CSTB CTBS CTNNA1 CTPS1 CTSA CTSB CTSC CTSD CTSF CTSG CTSH CTSL CTSS CTSV CTSZ CTTN CUL3 CUTA CX3CL1 CXCL1 CXCL10 CXCL17 CXCL3 CYP4V2 CYP8B1 CYRIA CYRIB CZIB DAG1 DARS1 DBI DBNL DCD DCPS DCTN1 DCTN2 DCTN4 DCXR DDAH1 DDAH2 DDB1 DDI2 DDR1 DDT DDX1 DDX19A DDX39B DDX3Y DDX6 DECR1 DEFA3 DEFB1 DERA DFFA DGKB DHX9 DKK4 DLGAP3 DLST DMBT1 DNAH9 DNAJB1 DNAJB9 DNAJC3 DNASE2 DNER DNM1L DNM2 DNPEP DNPH1 DPP3 DPP4 DPP7 DPYD DPYSL3 DRG1 DSC1 DSC2 DSC3 DSG1 DSG2 DSG3 DSP DSTN DUSP23 DUSP3 DYNC1H1 DYNC1LI2 DYNLL2 DYNLRB1 ECH1 ECHDC1 ECM1 EDA EDN3 EEF1B2 EEF1D EEF1G EEF2 EFCAB14 EFEMP1 EFEMP2 EFHD2 EGF EHD1 EIF1 EIF2S2 EIF2S3B EIF3A EIF3F EIF3L EIF4A1 EIF4A2 EIF4B EIF4E EIF4G1 EIF4H EIF5 EIF5A EIF5A2 EIF6 ELN ELOB ELOC EML2 EML4 ENO1 ENOPH1 ENPP1 ENPP3 ENSA EPB41L1 EPCAM EPHA7 EPS8L2 ERAP1 ERH ERICH5 ERO1A ERP29 ERP44 ESD ETF1 ETFA ETHE1 EVPL EWSR1 EXOC2 EZR F10 F11 F11R F12 F13A1 F13B F2 F5 F9 FABP4 FABP5 FAM20A FAM3B FAM3C FAM3D FARSB FBLN1 FBLN2 FBLN5 FBN3 FBP1 FBP2 FBXL8 FBXO2 FCGBP FCGR3A FCN3 FCRL5 FDCSP FDPS FETUB FGA FGB FGG FH FHL1 FKBP1A FKBP3 FKBP4 FLII FLNB FLNC FMOD FN1 FN3KRP FOLH1 FOLR1 FRMPD2 FSTL1 FTH1 FTL FUBP1 FUCA1 FUCA2 FURIN FUT3 FUT6 G3BP2 G6PD GAA GALE GALK1 GALM GALNT1 GALNT2 GALNT3 GALNT4 GALNT5 GALNT6 GALNT7 GAN GANAB GAPDH GART GAS6 GATD3 GBP2 GC GCHFR GCNT3 GDI1 GDI2 GET3 GFPT1 GFUS GGCT GGH GGT6 GIPC1 GLA GLB1 GLG1 GLI2 GLO1 GLOD4 GLRX GLRX3 GLTP GLUD1 GLUL GM2A GMDS GMPPA GMPPB GMPR2 GNA11 GNAI1 GNAI2 GNAT1 GNB1 GNB2 GNB4 GNG12 GNPDA1 GNPTG GNS GOLM1 GOLM2 GOT1 GPD1L GPI GPLD1 GPRC5B GPX1 GPX2 GPX3 GPX4 GRHL1 GRHPR GRN GSDMD GSK3B GSN GSR GSS GSTA3 GSTA5 GSTM1 GSTM5 GSTO1 GSTP1 GSTT1 GSTZ1 GUK1 GYG1 H1-2 H1-3 H1-5 H1-6 H2AC14 H2AC20 H2AC6 H2BC13 H3-5 H4C1 H6PD HABP2 HADHB HAGH HARS1 HBB HDDC2 HDGF HDHD2 HEBP2 HEXA HEXB HGS HINT1 HLA-A HLA-B HLA-C HLA-E HLA-G HLCS HMGB1 HNRNPA0 HNRNPA1 HNRNPA1L2 HNRNPA2B1 HNRNPCL1 HNRNPD HNRNPH2 HNRNPK HNRNPL HNRNPM HNRNPU HOMER2 HOPX HP HPR HPRT1 HPX HRG HS3ST3B1 HS3ST6 HSD17B4 HSP90AA1 HSP90AB1 HSP90B1 HSPA13 HSPA4 HSPA5 HSPA8 HSPA9 HSPB1 HSPE1 HSPG2 HSPH1 HTRA1 HYOU1 ICAM1 IDH1 IDUA IFI16 IFI35 IGF1 IGF2 IGF2R IGFALS IGFBP2 IGFBP3 IGFBP6 IGFBP7 IGLL1 IGLL5 IGSF8 IL18 IL19 IL1RN IL34 IMPA1 IMPDH2 INTS1 IPO4 IQGAP1 IQSEC2 IRGQ ISOC1 IST1 ISYNA1 ITFG1 ITGBL1 ITIH1 ITIH2 ITIH3 ITIH4 ITPA IVL JCHAIN JMJD7 JUP KARS1 KATNAL2 KHSRP KIAA0319L KIAA1958 KIF20B KIF21A KIF25 KIF5B KIT KLK14 KLK6 KLK7 KLKB1 KNG1 KPLCE KPNB1 KPRP KRAS KRT18 KRT6B KYNU L1TD1 LACRT LAMB2 LAMC1 LAMP1 LANCL2 LAP3 LASP1 LBP LCAT LCN1 LCN2 LCOR LCP1 LDHA LDHB LECT2 LFNG LGALS1 LGALS3 LGALS3BP LGALS7 LGALSL LGMN LHPP LIMA1 LIN7C LIPH LMAN1 LMAN2 LMNA LMO7 LOC102724197 LPA LPO LPP LRFN1 LRG1 LRRC26 LRRC47 LSAMP LSP1 LSR LTA4H LTBP1 LTBP3 LTF LUM LXN LYPD2 LYPD3 LYPLA1 LYZ MACROH2A1 MAL2 MAN1A1 MAN2A1 MAN2B1 MAN2B2 MANBA MANF MANSC1 MAP4 MAPK1 MAPK13 MAPK15 MAPK1IP1L MAPK3 MAPRE1 MASP1 MASP2 MAT2A MAT2B MB MBTPS1 MCFD2 MCM9 MCTS1 MDH1 MDH2 MDK MELTF MESD METAP1 MFGE8 MGAT1 MGAT2 MGAT5 MGP MIA MIA3 MIEN1 MIF MINPP1 MME MMP14 MMP16 MMP2 MMP3 MMP7 MMP9 MNDA MOCS2 MOGS MPI MPO MPST MSLN MSN MST1 MTAP MTHFD1 MTPN MTUS2 MUC1 MUC16 MUC4 MUC5B MUCL1 MVB12A MVB12B MVK MVP MXRA5 MYDGF MYG1 MYH14 MYH8 MYH9 MYL1 MYL12A MYL6 MYLK MYO18B MYO1C MYO3A MYOF MYOT MYRF MZB1 NACA NACA2 NAE1 NAGA NAGK NAGLU NAMPT NANS NAP1L4 NAPA NAPRT NARS1 NAV2 NAXE NCCRP1 NDRG1 NDRG2 NEBL NEDD8 NEU1 NFE2L1 NHERF1 NHLRC2 NIBAN1 NIBAN2 NIF3L1 NIT1 NIT2 NME1 NME2 NME3 NPC2 NPDC1 NPEPPS NPNT NQO1 NQO2 NSF NSFL1C NT5C NT5DC1 NUCB1 NUCB2 NUCLEOLIN NUDT14 NUDT5 NUTF2 OAF OBP2B ODAD4 OLA1 OPRPN ORM1 ORM2 OS9 OSBP OSTF1 OTUB1 OXSR1 P4HB PA2G4 PABPC1 PABPC3 PACSIN2 PAFAH1B1 PAFAH1B2 PAFAH1B3 PAICS PAIP1 PAK2 PAM PANK2 PARK7 PBDC1 PCBD1 PCBP1 PCBP2 PCDHGB7 PCDHGC3 PCLO PCMT1 PCOLCE PCYOX1 PDAP1 PDCD10 PDCD4 PDCD5 PDCD6 PDCD6IP PDGFA PDGFC PDIA3 PDIA4 PDIA6 PDLIM1 PDLIM5 PDXK PEAK3 PEBP1 PEBP4 PEF1 PEPD PF4 PFDN1 PFDN2 PFDN5 PFDN6 PFKL PFKM PFKP PFN1 PFN2 PGAM1 PGD PGK1 PGLS PGLYRP2 PGM1 PGM2 PGM3 PGRMC1 PHGDH PHPT1 PHYHD1 PI16 PI3 PICALM PIGR PIK3IP1 PIP PITHD1 PITPNA PITPNB PKM PLA2G2A PLA2R1 PLD3 PLD5 PLEC PLEKHF2 PLG PLIN3 PLOD1 PLOD2 PLOD3 PLPBP PLS1 PLS3 PLTP PLXNB2 PMM2 PNP PNPLA8 PNPO PODXL POF1B PON1 PON3 POPDC2 PPA1 PPCS PPIA PPIB PPIC PPIL1 PPIL3 PPL PPM1A PPM1L PPP1CA PPP1CB PPP1CC PPP1R13L PPP1R7 PPP2CA PPP2R1A PPP3CA PPP6C PPT1 PRCP PRDX1 PRDX2 PRDX3 PRDX4 PRDX5 PRDX6 PRELP PREP PRG4 PRKAR2A PRKCSH PRNP PROC PROM1 PROS1 PRPS1 PRPSAP1 PRPSAP2 PRR27 PRR4 PRSS22 PRSS23 PRSS3 PRSS8 PRTN3 PSAP PSAPL1 PSAT1 PSCA PSMA1 PSMA2 PSMA3 PSMA4 PSMA5 PSMA6 PSMA7 PSMB1 PSMB2 PSMB3 PSMB4 PSMB5 PSMB6 PSMB8 PSMB9 PSMC1 PSMC3 PSMD1 PSMD11 PSMD14 PSMD2 PSMD3 PSMD4 PSMD5 PSMD6 PSMD9 PSME1 PSME2 PSMF1 PTBP1 PTER PTGDS PTGES3 PTGR1 PTGR2 PTK7 PTN PTP4A2 PTPA PTPN6 PTPRF PTPRJ PTPRS PTRHD1 PTTG1IP PUS3 PYCARD PYGB PYGL PYHIN1 PYM1 PZP QDPR QPCT QSOX1 RAB10 RAB11A RAB11B RAB1A RAB1B RAB25 RAB27B RAB2A RAB35 RAB3D RAB5B RAB6B RAB7A RAB8A RABGGTA RAC1 RACK1 RAD23B RAN RANBP1 RAP1A RAP1B RARRES1 RARRES2 RBP1 RBP4 RCC2 RCN1 RDX RECK RHOA RHOG RNASE1 RNASE4 RNASET2 RNF112 RNF185 RNH1 RNPEP RO60 RPL11 RPL12 RPL13 RPL14 RPL18 RPL19 RPL22 RPL23 RPL27A RPL30 RPL7A RPLP1 RPLP2 RPS10 RPS11 RPS12 RPS13 RPS14 RPS15A RPS16 RPS18 RPS19 RPS2 RPS20 RPS21 RPS25 RPS27A RPS28 RPS3 RPS3A RPS5 RPS6 RPS6KA3 RPSA RRBP1 RTCA RTCB RTRAF RUVBL1 RYR2 S100A10 S100A11 S100A12 S100A13 S100A14 S100A16 S100A4 S100A6 S100A7 S100A7A S100A8 S100A9 S100P SAA1 SAA2 SAA4 SAMHD1 SAR1B SBSN SCEL SCGB1D1 SCGB1D2 SCGB2A1 SCIN SCLT1 SCN10A SCP2 SCRG1 SCRN1 SCRN2 SDCBP SDF4 SEC13 SEC23A SEC31A SELENBP1 SELENOP SEMA3E SEMA3G SERBP1 SERPINA1 SERPINA10 SERPINA3 SERPINA4 SERPINA5 SERPINA6 SERPINB1 SERPINB12 SERPINB2 SERPINB3 SERPINB4 SERPINB5 SERPINB6 SERPINB8 SERPINC1 SERPIND1 SERPINF1 SERPINF2 SERPING1 SERPINI1 SET SEZ6L2 SFN SFRP1 SGSH SH3BGRL SH3BGRL2 SH3BGRL3 SH3GL1 SH3GL2 SH3GLB2 SHBG SHISA5 SHMT1 SIAE SIGLEC16 SIL1 SIRPA SIRPB1 SKP1 SLC12A2 SLC13A2 SLC34A2 SLC38A10 SLC3A2 SLIT3 SLK SLPI SMOC1 SMPD1 SMPDL3A SMR3A SMR3B SNCG SND1 SNF8 SNRPD3 SNRPE SNU13 SNX1 SNX12 SNX2 SNX3 SNX5 SNX9 SOD1 SOD2 SOD3 SORD SORL1 SORT1 SOSTDC1 SPARCL1 SPCS3 SPINK5 SPINT1 SPOCK2 SPOCK3 SPRING1 SPRR1A SPRR1B SPRR2A SPRR3 SPSB4 SPTAN1 SPTBN1 SPTBN2 SQOR SRI SRP9 SRPRA SRSF1 SSB SSH3 ST13 ST3GAL1 ST3GAL4 ST3GAL6 ST6GAL1 ST6GALNAC6 STARD10 STAT1 STAT2 STAU1 STEAP4 STIL STIP1 STK26 STK39 STMN1 STOM STRAP STXBP2 STXBP5 SUB1 SUGT1 SULF2 SULT1A1 SUMF2 SUMO4 SWAP70 SYNCRIP SYNE2 SZRD1 TAB1 TACC2 TACSTD2 TAGLN2 TALDO1 TARS1 TATDN1 TAX1BP3 TBCA TCEA1 TCN1 TCN2 TCP1 TES TF TFF1 TGFB2 TGFBI TGM2 TGM3 THBS1 THBS4 TIMP1 TIMP2 TJP3 TKFC TKT TLN1 TLR2 TMED4 TMEM132A TMEM198 TMSB10 TMSB4X TNFRSF19 TNFSF10 TNFSF13 TNXB TOLLIP TOM1 TOMM34 TOP2A TOR1A TOR1B TP53I3 TPD52 TPD52L1 TPD52L2 TPI1 TPM3 TPM4 TPMT TPP1 TPPP3 TPT1 TRAPPC3 TRIM16 TRIM23 TRIM29 TRMT1 TRMT10B TSC22D1 TSG101 TSLIG3C TSN TSPAN1 TSPAN14 TSTD1 TTN TTR TUBA1A TUBA1B TUBB TUBB4B TUFM TWF1 TWF2 TXN TXNDC12 TXNDC17 TXNDC5 TXNL1 TXNRD1 TYMP UAP1 UBA1 UBA52 UBA6 UBE2D3 UBE2K UBE2L3 UBE2M UBE2N UBE2V1 UBE2V2 UBQLN1 UBTD2 UBXN6 UCHL3 UCHL5 UFC1 UFM1 UGGT1 UGP2 ULK3 UMPS UPF1 UPK3BL1 USP14 USP5 VARS1 VASN VASP VAT1 VAV1 VCL VCP VDAC1 VEGFB VIM VMA12 VPS13C VPS26A VPS28 VPS29 VPS35 VPS36 VPS4B VSIG10L VTA1 VTN VWA1 VWA5A WARS1 WASF1 WASL WDFY1 WDR1 WDR13 WFDC2 WHAMM XDH XPNPEP1 XPO7 XRCC6 XYLT1 XYLT2 YARS1 YBX3 YIPF3 YTHDF1 YTHDF2 YWHAB YWHAE YWHAG YWHAH YWHAQ YWHAZ ZFPM2 ZG16B ZIM3 ZNF185 ZNRF4 ZYX
Column: 41598_2017_13817_MOESM2_ESM.xls-Supplementary_Table_S1-Unnamed_7
Caption: proteins mapped to 1671 genes were identified in TF and LF samples (Supplementary Table **S1**)  Supplementary Table S1

Genes (55): ADH7 AHSG ALDH1A1 AMY1A ANXA5 APOA1 AZGP1 B2M CBR1 CFB CFL1 CLU CORO1B CST3 DNPEP ENO1 FGG FN1 GAA GSTP1 HBA1 HBB HP HPX HSP90B1 JCHAIN LCN1 LDHA LGALS3 LPO LTF LYZ NQO1 ORM1 P4HB PEBP1 PFN1 PKM PLA2G2A PPM1L PRDX1 PRKCSH PRR4 PRSS23 PSMA5 S100A4 S100A6 SCGB1D1 SCGB2A1 SELENBP1 SERPINA3 TF VCP YWHAZ ZG16B
Column: 41598_2017_13817_MOESM8_ESM.xls-Supplementrary_Table_S7a-Unnamed_1; 41598_2017_13817_MOESM8_ESM.xls-Supplementary_Table_S7b-Gene_Name
Caption: DED compared to controls (p value < 0.05, FC > 1.5), respectively (Supplementary Table **S7**)  Supplementary Table S7

Genes (15): AZGP1 CBR1 GAA HBA1 HBB HP LCN1 LPO NQO1 ORM1 P4HB PKM PLA2G2A SERPINA3 VCP
Column: 41598_2017_Article_13817.nxml--Gene_Name
Caption: 17 to verify the DEPs in the LFQ data (Table 1). As a result, 6**2**  Differentially expressed marker proteins obtained from MRM assay to be consistent with DEPs in LFQ data. (* Fold change > 1.5, p value < 0.05, AUC > 0.7)GAANQO1VCPLPOPLA2G2AHPPKMSERPINA3P4HBCBR1ORM1AZGP1LCN1IGKCHBA1HBB

Genes (35): ACTN4 AHSG ANXA1 APOA2 APOA4 AZGP1 B2M C3 CST1 CTSB DEFA1 ELANE ENO1 FGB GSTP1 HSPA1A HSPB1 LCN1 LGALS7 LPO LTF LYZ ORM1 ORM2 PDIA3 PIP PLG S100A6 S100A9 SCGB1D1 SERPING1 TF TUBB4B VCP YWHAE
Column: 41598_2017_13817_MOESM4_ESM.xlsx-Supplementary_Tables_S3b-Gene_Name
Caption: the same quantitative patterns as those reported in previous TF proteomics studies23 (Supplementary Tables **S3a,b**)  Supplementary Table S3

Paper: PMC5645331 (part 2 of 2)
